Paper: PMC10330770
Gene lists read by software from the paper's tables and supplementary files (Rummagene). Names were converted to human gene symbols, whatever the organism studied; row order is not kept.

Column: v319.xml-Table_1-Antibody
Genes (5): AIF1, GFAP, MAP2, MBP, NEFL
